Paper: PMC11599086
Source: Rummagene, which extracts columns of genes from supplementary tables. Genes are given as human symbols even where the study used another organism, and not in the table's order.

Column: viruses-16-01770.nxml-Table_2-Gene
Genes (18): CCL5 CXCL8 FOS GAPDH IL1B IL6 JUN NOD1 NOD2 RELA TLR1 TLR2 TLR3 TLR4 TLR6 TLR9 TNF TNFSF11

Column: viruses-16-01770.nxml-Table_3-Unnamed_0
Genes (6): CCL5 CXCL8 IL1B IL6 TGFB1 TNF

Column: viruses-16-01770.nxml-Table_4-Unnamed_0
Genes (5): FOS JUN RELA STAT1 TNFSF11

Column: viruses-16-01770.nxml-Table_5-Unnamed_0
Genes (6): NOD1 NOD2 TLR1 TLR3 TLR6 TLR9
